Paper: PMC5145815
Source: Rummagene, which extracts columns of genes from supplementary tables. Genes are given as human symbols even where the study used another organism, and not in the table's order.

Column: mmc4.xlsx-HSC-MPP_by_source_Figure_2C-Target_curated; mmc4.xlsx-Meth_diff_CTCF_Figure_2E-Target_curated; mmc4.xlsx-Myeloid-lymphoid_Figure_3C-Target_curated; mmc4.xlsx-Signature_regions_Figure_7D-Target_curated
Caption: cohesin complex (RAD21, SMC1A, SMC3), and the transcription factors RUNX3 and ZNF143 (Figure 2C; **Table S3**)  Table S3. Enrichment Analysis for Differentially Methylated Regions and Cell-Type Signature Regions, Related to Figures 2, 3, and 7Region set enrichment analysis for differentially methylated regions (Table S2) and cell type signature regions (Table S4) calculated using the LOLA software tool and the LOLA Core database
Genes (188): AFF1, ARID3A, ATF1, ATF2, ATF3, BACH1, BACH2, BATF, BCL11A, BCL3, BCL6, BCLAF1, BCOR, BDP1, BHLHE40, BRCA1, BRD4, BRF1, BRF2, CBFB, CBX2, CBX3, CBX8, CCNT2, CDK7, CDK9, CEBPA, CEBPB, CEBPD, CHD1, CHD2, CREB1, CREBBP, CTBP2, CTCF, CTCFL, E2F1, E2F4, E2F6, EBF1, EGR1, EGR2, ELF1, ELK1, ELK4, EP300, ERG, ETS1, EZH2, FLI1, FOS, FOSB, FOSL1, FOSL2, FOXA1, FOXA2, FOXM1, FOXP2, GABPA, GATA1, GATA2, GATA3, GFI1B, GTF2B, GTF2F1, GTF3C2, HDAC1, HDAC2, HDAC6, HDAC8, HMGN3, HNF4A, HNF4G, HSF1, IKZF1, IRF1, IRF2, IRF3, IRF4, JUNB, JUND, KDM1A, KDM4A, KDM5B, KDM5C, KMT2A, LMO2, LYL1, MAFF, MAFK, MAX, MAZ, MBD4, MED1, MED21, MEF2A, MEF2C, MEIS1, MTA3, MXI1, MYB, MYBL2, MYH11, NANOG, NCOR1, NCOR2, NELFE, NFATC1, NFE2, NFIC, NFYA, NFYB, NOTCH1, NR2C2, NR2F2, NRF1, NSD2, PBX3, PHF8, PML, POLR2A, POLR3A, POU2F2, POU5F1, PPARGC1A, PRDM1, RAD21, RBBP5, RBPJ, RCOR1, REST, RFX5, RNF2, RUNX1, RUNX1T1, RUNX3, RXRA, SAP30, SETDB1, SIN3A, SIRT6, SIX5, SMAD1, SMAD3, SMARCA4, SMARCB1, SMARCC1, SMARCC2, SMC1A, SMC3, SOX2, SP1, SP2, SP4, SPI1, SRF, STAT1, STAT2, STAT3, STAT5A, SUPT20H, SUZ12, TAF1, TAF7, TAL1, TBL1XR1, TBP, TCF12, TCF3, TCF7L2, TEAD4, THAP1, TP53, TRIM28, UBTF, USF1, USF2, WRNIP1, YY1, ZBTB33, ZBTB7A, ZEB1, ZKSCAN1, ZNF143, ZNF217, ZNF263, ZNF274, ZZZ3

Column: mmc4.xlsx-HSC-MPP_by_source_Figure_2C-Target_database; mmc4.xlsx-Meth_diff_CTCF_Figure_2E-Target_database; mmc4.xlsx-Myeloid-lymphoid_Figure_3C-Target_database; mmc4.xlsx-Signature_regions_Figure_7D-Target_database
Genes (131): AFF1, ATF3, BACH2, BATF, BCL11A, BCL3, BCL6, BCOR, BDP1, BHLHE40, BRD4, BRF1, BRF2, CBFB, CBX2, CBX8, CCNT2, CDK7, CDK9, CEBPA, CEBPB, CHD1, CREBBP, CTCF, E2F1, E2F4, E2F6, EGR2, ELF1, ELK4, EP300, ERG, ETS1, EZH2, FLI1, FOS, FOSB, FOSL2, FOXA2, FOXP2, GABPA, GATA1, GATA2, GFI1B, GTF2B, HDAC1, HDAC2, HMGN3, HNF4A, HSF1, IKZF1, IRF1, IRF2, IRF3, JUN, KDM1A, KDM4A, KDM5B, KDM5C, KMT2A, LMO2, LYL1, MAFK, MED1, MED21, MEF2A, MEIS1, MYB, MYC, MYH11, NANOG, NCOR1, NCOR2, NFE2, NFYA, NFYB, NOTCH1, NR2C2, NR2F2, NSD2, PHF8, POLR2A, POLR3A, POU2F2, POU5F1, PPARGC1A, RBBP5, RBPJ, REST, RNF2, RUNX1, RUNX1T1, RUNX3, RXRA, SAP30, SETDB1, SIRT6, SIX5, SMAD1, SMAD3, SMARCA4, SMARCC1, SMARCC2, SMC1A, SMC3, SOX2, SP1, SPI1, SRF, STAT1, STAT2, STAT3, SUPT20H, SUZ12, TAF1, TAL1, TBP, TCF12, TCF3, TCF7L2, TFAP2A, TP53, USF2, WRNIP1, YY1, ZBTB33, ZNF143, ZNF217, ZNF263, ZNF274, ZZZ3
